Paper: PMC11868566
Gene lists read by software from the paper's tables and supplementary files (Rummagene). Names were converted to human gene symbols, whatever the organism studied; row order is not kept.

Column: 41467_2025_57148_MOESM1_ESM.pdf-17-Unnamed_0; 41467_2025_57148_MOESM4_ESM.xlsx-Suppl_Table_5-Unnamed_2
Genes (11): C4A, FUT1, USE1, TBXT, MAB21L3, C6, C5, DIO2, C2, C9, C3

Column: 41467_2025_57148_MOESM1_ESM.pdf-18-Unnamed_0; 41467_2025_57148_MOESM1_ESM.pdf-19-Unnamed_0; 41467_2025_57148_MOESM1_ESM.pdf-29-Unnamed_0; 41467_2025_57148_MOESM1_ESM.pdf-30-Unnamed_0; 41467_2025_57148_MOESM4_ESM.xlsx-Suppl_Fig_6-Unnamed_7; and 4 more
Genes (10): C4A, FUT1, MAB21L3, C2, TBXT, C3, DIO2, C9, C5, C6

Column: 41467_2025_57148_MOESM1_ESM.pdf-32-Supplementary_Table_13_Statistics_of_the_PDB_2024_heldout_test_set_ClassFrequency_C13_C2103_C314_C44_C51_C66_D213_D37; 41467_2025_57148_MOESM1_ESM.pdf-33-Supplementary_Table_13_Statistics_of_the_PDB_2024_heldout_test_set_ClassFrequency_C13_C2103_C314_C44_C51_C66_D213_D37; 41467_2025_57148_MOESM1_ESM.pdf-50-Unnamed_2; 41467_2025_57148_MOESM1_ESM.pdf-51-Unnamed_2; 41467_2025_57148_MOESM4_ESM.xlsx-Suppl_Table_14-Unnamed_5
Genes (6): C5, DIO2, C3, C6, C4A, C2

Column: 41467_2025_57148_MOESM4_ESM.xlsx-Fig_3a-Unnamed_3; 41467_2025_57148_MOESM4_ESM.xlsx-Fig_4a-Unnamed_2
Genes (9): DIO2, C6, C4A, FUT1, C3, TBXT, C5, MAB21L3, C2

Column: 41467_2025_57148_MOESM4_ESM.xlsx-Suppl_Fig_7-Unnamed_4
Genes (7): DIO2, C5, C3, C9, C6, C4A, C2
